Paper: PMC4331716 (part 1 of 2)
Gene lists read by software from the paper's tables and supplementary files (Rummagene). Names were converted to human gene symbols, whatever the organism studied; row order is not kept.

Column: 1471-2164-16-S2-S2-S5.xlsx-ESCN_Des-Unnamed_1
Caption: including stemness, differentiation, reprogramming, or induced pluripotent stem cell (iPS). Here we find that **5**  Additional file 5Table S2. Details for the top monotonic genes (DEtotal <= 3) identified by MFSelector along with information from the literature in support of the facts that those genes are related to some stem cell characteristics, including stemness, differentiation, reprogramming or induced pluripotent stem cells  Click here for file
Genes (107): MARVELD2, MAL2, KCNS3, CDH3, RBM7, NUP205, PTMA, FGFR4, HLA-DQB1, ST6GAL1, FOXH1, ELOVL7, SERBP1, TBC1D31, PODXL, SINHCAF, CD24, SLC7A3, EIF4E, ZNF281, EPCAM, EMB, G3BP2, FERMT1, TPD52, CCNC, AGFG1, AMD1, IFITM1, UBE2D3, G3BP1, HPRT1, ZFP42, PAWR, DPPA4, BAIAP2L1, PTBP3, DNMT3B, AP1S2, HEATR1, ATL2, NFE2L3, RNF125, CRIPTO, B3GNT2, ENPP1, GCLC, TFDP2, EIF1AX, OTULINL, VAMP8, MBP, BEND4, CLDN7, RRAS2, SLC16A1, KCMF1, ETS2, POU5F1, NARS2, SERPINB9, ESRP1, MTA3, LPAR3, PTGES3, EPB41L5, PCK2, SPINT2, BAG4, NPM1, CD2AP, DCP2, NT5DC1, NUDCD1, NAMPT, VWDE, ARHGAP45, TNFAIP8, CTPS2, SLC44A1, GTPBP3, POLR3G, L1TD1, TERF1, NOCT, DSCC1, MAN2A1, CXADR, GPN3, KCNG3, MAP7, RNF138, ORC2, EEF1E1, ALG6, CDS1, TSTD1, F11R, TAF1D, LRPPRC, DMKN, USP44, SPINT1, VRTN, C19orf33, CDCA2, C2orf69

Column: 1471-2164-16-S2-S2-S5.xlsx-ESCN_Asc-Unnamed_1
Genes (81): ZEB1, MAPK1, RHOBTB3, PTGR3, C5orf24, KLHL9, FER, QKI, CRB1, CRISPLD1, NPAS3, PEG3, POU3F3, CDH10, CAMK2D, IFNAR1, APPBP2, LIX1L, RTL5, SARM1, STMN4, PEA15, NOVA1, ZBTB20, RCAN1, IFIT5, TNRC18, SOS2, ARX, MAGED1, RUFY3, POU3F2, NOL7, SLC35F1, SRGAP3, GPSM1, DIP2C, FAM171B, HP1BP3, MARCKS, IL17D, PNMA1, KIFAP3, ARID5B, AGPAT3, MTSS1, CLCN3, PNMA2, GPM6A, EPS8, MBD2, ZMAT3, SOX9, EFNB2, FMN2, ARNT2, KLF12, FAM168B, MRAS, S1PR1, ADGRB2, PXDC1, TRIM9, NEGR1, ZFPM2, ALDH5A1, SOX6, DNER, SCD5, PCDH9, BACE1, F2R, SYT11, GARNL3, RNF103, ITPRID2, MEGF9, SNAP25, STX12, FABP7, BAALC

Column: 1471-2164-16-S2-S2-S4.xlsx-ESCN_MFSelector_Des-Unnamed_2
Caption: these genes and correlated gene information are shown in Table S1 (in Additional file **4**)  Additional file 4Table S1. The lists of monotonic genes and correlated gene information of the ESCN and ESCV data sets  Click here for file
Genes (749): FZD7, INSR, CLDN6, GCLC, BCCIP, PAK1, LNX2, RAB25, PRRG4, SCGB3A2, ZCCHC9, MEIOC, MME, RASSF3, FBXO2, MRPL47, PRSS16, HSPE1, CNIH4, HACL1, MMADHC, MIPOL1, MRPL50, TJP3, HDAC1, AVL9, CGNL1, DDX21, SERPINB9, BICDL1, USO1, RPL27A, PPAT, TFB1M, OSBPL9, PTPN2, LTV1, PTBP3, SPINT1, RPL39L, AMD1, ENPP1, SYNGR1, NCAPG2, CRYM, MRE11, CCT6A, RRAS2, VWDE, MTO1, HERC5, KIT, HELQ, LAPTM4B, DHX15, SACK1H, TMEM125, OLFML3, NUP54, NUP155, ZNF281, NANOG, MGME1, IGF2BP3, COPS3, DNA2, CABYR, SYTL1, MBD4, ALG6, FXN, CCNC, MTBP, EIF3E, JADE1, CBX5, GULP1, HELLS, TNNI3, POLE2, IPO11, PPP2R1B, DCP2, WDR75, NAMPT, CTSC, PARPBP, TRIM6, RBIS, UCHL3, STIL, OVOL2, UBE2D3, TBC1D4, GJA1, PCK2, WDHD1, SACM1L, ZNF587B, NAP1L2, TJP2, ARHGAP44, FGFR4, PROSER2, ANKS6, TNNT1, PEX1, OIP5, ATL2, NET1, SMC6, YEATS4, RBM7, CD24, TOM1L1, CALCB, FUT1, KCNG3, THOC1, DAZAP1, PLS1, GEMIN2, IMPA2, PTER, MND1, KLHDC7A, SNRPG, RESF1, NLRP2, RPL15, EXOSC7, USP28, SERPINB6, TBC1D31, SLC7A3, NIF3L1, BAG4, RLN2, GRHL2, ACVR2B, ANLN, TMEM200A, UNK, MCMBP, CCT8, CPOX, SLC25A26, PAWR, DIAPH2, CRLF3, CISD2, SMARCD2, SLC16A10, VRK2, NDC1, PINX1, HBS1L, SIRT1, KNOP1, TESC, C21orf91, RMI2, STX3, KCMF1, ZWILCH, WDR77, DMKN, CAVIN3, DCAF12L1, ZMYM2, DNAJC19, GMNN, RPS24, PTMA, ADSS2, PHACTR2, PABIR2, RAN, ID1, POU5F1B, ABCA7, SACK1D, PPIH, LACC1, GGA2, MRPL3, TET1, PPCS, WDFY1, GLA, PSMB4, FAM227B, BCL2L11, MAGOH, PAPOLA, LYPLA1, EIF4E, WDR43, KMT5B, PCGF6, RPAP3, PDCD2, MDN1, PGM2L1, NHS, TAF1D, ATP5IF1, AURKA, CACYBP, USP53, TTF2, CDS1, EEF1E1, PPL, GINS1, LTA4H, TRERF1, AUH, MTHFD2, RPL12, ENPP5, RPL31, PDE5A, MGST1, SLC30A6, PAQR3, YBX3, HLA-DPA1, ARL5B, MCM6, TEAD4, TFDP2, KIAA1958, TERF1, PKP2, NUDT21, MRS2, PIN4, DSG2, EPPK1, SPINT2, ELP2, GLS2, B3GNT7, MAN2A1, COQ7, RNF138, GARIN1B, ABRAXAS1, ZDHHC3, CALHM6, TUNAR, CLDN10, CD2AP, COX7C, FOXH1, POPDC3, ROR1, KIZ, AMMECR1, CDC50B, LRPPRC, JARID2, ALPK3, GTF3C3, LUZP1, PODXL, RPS27A, NFE2L3, ACOT11, CTPS2, AZIN1, SERPINB1, SNRPA1, LRIG2, AP3B1, SOCS1, MLLT10, HOOK1, MFHAS1, HSPD1, CKS2, FUT4, TMEM52, UTP18, G3BP2, LCK, SEMA4D, EGLN3, DTWD1, L1TD1, MAP7, C1QBP, MTF2, KLHL15, VASH2, CPSF6, GPR176, TNFRSF8, ERBB3, LPAR3, EIF2AK4, USP44, GPR160, PRKCB, MAP4K1, PNO1, SYAP1, UBE2K, PAQR5, TENT5B, TNFAIP8, GCHFR, MED28, G3BP1, SAV1, SELENOI, SLC13A3, CBR4, OTULINL, PPIL1, SLC16A1, MRPL32, TTC27, IGF2BP1, COMMD10, NRIP3, DCPH1, CSE1L, STXBP6, GTF2E1, RAP1GAP2, MTA3, DNAJA2, NUP205, THUMPD1, COX11, GUCA1A, PIK3CD, CEP57, ZCCHC10, SPTLC1, FERMT1, FGF2, SLC38A1, KBTBD8, AASS, CRACR2B, NOL11, PTPN12, HTATIP2, KDM6A, ORC4, FXYD5, CHURC1, CETN3, ZNF852, MBD5, CDH3, SPMIP5, CHEK1, DSC2, XRCC5, CD55, ATIC, B4GALT4, TSLIG1, NUDCD1, TIMM8A, NUFIP1, INTS13, THOC7, PMS1, PPP1R16B, RPF2, RAC2, TESMIN, RBFOX3, YRDC, DEPDC1B, PSMA2, KLRG2, EXOSC1, WBP11, ZBTB24, PATJ, TAF9, PNPLA4, RPL24, EPHX3, MAP3K9, RALGPS2, GRK3, RIF1, F11R, CLIC4, MRGPRF, ETF1, DPPA4, RFC4, PLBD1, ZIC5, CSTF3, ZFP42, RPS6KA1, HMMR, LRBA, DRC11, STRBP, INO80C, EDIL3, NAP1L3, DPY30, DHX33, RAD51, LYAR, CMC1, RPRD1A, CMSS1, SS18L2, PTGES3, DEPDC1, B3GNT2, ANK3, MYLIP, MYNN, PRKCQ, CECR2, ZSCAN12, MRPL39, DAZAP2, NUP160, CHML, EEF1D, C2orf69, MRPS30, CRIPTO, ST6GAL1, RPS6KA6, LSR, PTPN14, ERVH48-1, SRD5A1, SUPT4H1, PLPP1, ATP11C, MTRR, SLC2A3, TMEM167A, CYBA, LDLRAP1, ADAMTS19, INTS2, AOX1, CTDSPL2, CHCHD7, UPF3B, AKAP1, MOSPD1, C19orf33, DNAJC10, GPX8, NDUFAB1, RUVBL1, AASDH, RNGTT, TFAM, ZBTB44, BEX5, EPCAM, RBM12, SRSF3, ARHGAP45, IFITM1, SRSF10, SLIRP, PPM1B, CXADR, CHCHD3, XRN2, DARS1, ELOVL7, ZNF850, HPRT1, SDC4, PSMA3, FAM124A, PHIP, UXS1, MTPAP, TBCE, BOLA3, EFR3A, NAE1, CHEK2, PDHB, BEND4, ALPL, ESRP1, BTF3, SLC27A2, MRPL22, CNOT1, RAPGEF5, ZCCHC7, C17orf75, POLR3G, GALNT3, TMA16, CCNE1, POLR1B, HEATR1, METTL21A, FOXA3, FLT1, CFAP95, MBP, UGP2, TXLNG, RIPK2, EIF4E2, GPN3, SLC38A9, PYCARD, PSMG1, SLC6A6, TDG, CIAO2A, GAL, ECPAS, NAA25, BAIAP2L1, RSL24D1, NUDT15, COL7A1, ERCC6L, SINHCAF, TATDN1, GALNT7, AIMP2, GRTP1, PLPP5, CFAP20DC, G2E3, MORF4L1, MRPS15, SSU72, SLC16A5, EPB41L5, EIF1AX, POU5F1, VRTN, ANKEF1, ACTL6A, RNF125, NT5DC1, STEAP1, JAK3, VRK1, ANAPC10, MRPS9, FASTKD1, GCNT2, AP1G2, EPS8L2, PLK4, F2RL1, IARS2, GOLT1B, RPA3, RASGEF1A, CENATAC, CYP2S1, MTMR2, EXOSC3, METAP1, LLGL2, PSMA1, STRIP2, PPFIBP1, SET, VAMP8, SLC25A21, SAAL1, RCAN3, DIAPH3, SLC39A10, MTMR12, DSCC1, INTS8, KCNS3, TIMM23, RHBDF2, ETS2, CMAS, MOB1A, PRPS1, IFNLR1, NOCT, EMB, RPS10, NUS1, TFB2M, RBM12B, RPUSD4, PRKCI, PROCR, ACTA1, DRAM2, TMEM69, CDCA2, TMEM92, PRICKLE1, HNRNPC, INPP5F, MPP7, NPM1, NARS2, CENPL, STK26, TRIM59, CENPU, MSH6, POLR1F, TPD52, PPIL3, GLMN, FXR1, MRPL30, GTPBP3, SMPDL3B, KRTCAP3, DCAF13, QTRT2, SRSF7, SNX10, NDUFAF4, CYB5R2, CD40, PHF5A, DESI2, SBNO1, ZNF207, DIMT1, PLSCR1, GFPT2, MRPL13, ATF1, TMTC3, NSMAF, COX17, RAB3B, SLC44A1, NUP43, OCLN, CORO2A, FAM162B, EXOSC9, NFXL1, BCAS4, CLDN7, FOXO1, NAA15, TOR4A, ZNF33B, CXCL6, GLRX3, PIP4K2A, CRLS1, FRAS1, PRIM2, CHORDC1, PNLIPRP2, SLC39A14, MET, DNAH14, SFT2D1, HMGB3, MAL2, C3orf52, EHD4, TSTD1, MITD1, PDCD2L, AGFG1, GTPBP4, PFDN4, EPB41L4B, TAF4B, ORC2, DNMT3B, SLC38A4, MCU, ANXA3, EIF3M, SIX4, RAB27A, AP1S2, FGD6, STAT6, TRIM61, ITM2A, LNX1, SEC23IP, PET117, CREB3L4, POMP, CCNB1, EIF2S3, KCNK12, FBL, CYP4X1, ALG8, IRF6, MARVELD2, APOC1, DDX10, DNAJB6, PMPCB, TTI1, KPNA2, PSME4, GFPT1, PPP1CC, RHOF, NUP37, RNF144B, DCUN1D5, NOP58, UTP6, CDH1, IRX2, PHF20, UBE2G1, ATP5PO, PHYHD1, POLR3E, ARIH1, CD52, ABHD17B, SERBP1, NUP107, PDK3, MRPL11, HLA-DQB1, PLAAT5, PFDN6, BPTF, SLC11A2

Column: 1471-2164-16-S2-S2-S4.xlsx-ESCN_MFSelector_Des-Unnamed_8
Genes (125): CTSV, CAV1, PPM1H, RBM11, OTUD4, PRIM1, IPO7, UBE2D1, SALL4, ARL4C, TDRP, CCNA2, RAB3C, UNG, SEC11A, CISD1, CEP20, NAA50, BNC2, C21orf91, PERP, PLA2G7, LIN28A, GTF3C3, HAS3, PTPN2, PARG, C4orf46, CRYBG2, NIP7, SACK1G, CTDSPL2, IMPA1, TMEM68, CYP26A1, SFXN2, METTL25, DLGAP5, ALDH1B1, LSM6, NSUN7, HEATR1, MRPL42, NPY1R, PARD6B, BTF3L4, YARS2, SACK1B, GCH1, AGPS, DPPA2, MGST1, ARG2, PLIN2, AURKA, MOCOS, SLC35F2, HPGD, PRICKLE1, RPL24, NMRK2, TNFAIP8, DSE, MYL12A, CTPS2, SYT13, FARSB, PMAIP1, AGTPBP1, GPR143, OCIAD2, ANLN, EIF3E, SRSF7, RARRES2, GSKIP, KCNK5, EML4, ABRACL, MBD2, FANCD2, STK26, PLPP1, GPC4, SEPHS1, SLC25A13, SMCO4, HDIP1, PCDH18, VIPR2, LRBA, TAF5L, GEMIN2, CD55, LSM3, NET1, PPP2R1B, PCOLCE2, PRDX3, NR2C1, ZNF215, GCNT1, MDN1, KRT7, KRT19, BST2, SKIL, RAB3B, ZFR2, ABRAXAS1, HMGN4, IGF2BP1, TESK2, LINGO1, STXBP2, XK, IGF2BP3, SCG5, WDR89, ZFAND1, ATF1, SET, EIF3M, NSMCE4A, THAP9

Column: 1471-2164-16-S2-S2-S4.xlsx-ESCN_MFSelector_Asc-Unnamed_2
Genes (572): ARHGAP5, ATP6V0E2, MBD5, BPNT2, ZFPM2, GPHN, SDCBP, GSK3B, CX3CL1, ZNF438, XPR1, LYST, REEP3, MAGEH1, BCL2, SOX1, NEGR1, SYNM, FER, NPAS3, ARL10, RELA, NTRK3, TPPP, GSTA4, CXCR4, ZBTB20, FAM168B, CRIP2, ASCL1, THRA, RASSF2, ZNF84, MTMR3, ZHX1, FBXL17, ADD1, GSTM3, FUT9, MRC2, SRGAP2C, DENND2A, POLK, PMP22, MXRA7, C19orf12, SRR, RCAN1, SPECC1, ADAM9, SLC1A4, NRGN, PROX1, NRCAM, IL17D, A2M, PCDH9, B3GLCT, MVB12B, TAOK3, CADM2, CDC42EP4, COG1, SCD, FABP7, GPSM2, GLRB, WSB1, MBTPS2, CDK20, C6orf89, TRIM9, SLC25A46, MUS81, MSI2, TSPAN11, ZNF337, TGFB2, VPS53, PCDH17, SLC26A11, DIRAS1, KIDINS220, KAT2B, ARHGEF12, PITPNC1, PPP2R5B, ZMYND11, SH3GLB1, ODF2, HEG1, NCKAP5, STX12, CCSER2, SMAP2, KIFAP3, ORAI2, KBTBD2, SH3BGRL, DCTN4, CAMK2D, HECA, NOL4, PARP6, DNAJC5, FAT3, KCNN3, ADGRB3, PNMA1, CRACD, NHSL1, RIN2, VPS35, CELF2, MAP3K1, BAALC, TRIB2, DLX2, RABGAP1, TRIM8, ACAP3, PBK, NCAM1, IQSEC1, CDO1, SIPA1L2, FOXK1, F2R, USP40, ADGRG1, SRI, MAPK1, SPRY2, GPR137, EPHB3, CBX4, GASK1B, TCF12, ING4, CTNND2, MTCH2, SHC3, CDK19, JAKMIP2, MAP1A, FEZ2, LRRC73, RNF157, PPARA, HIPK2, CNRIP1, GOLGA1, MOXD1, ABCD3, ZEB1, SLC9A8, NOTCH1, PGCKA1, ALDH5A1, KCNIP1, SARAF, TUBB2B, JMJD6, RAB31, KMT5A, SDC3, MYO5A, IFNAR1, NDFIP1, REV3L, ZNF25, SPRED2, DNER, ERBIN, MASP1, MEF2C, SMPD1, SMAD9, PEA15, SMARCC2, GNB1, ITGA7, SMOC1, AKT1, PPM1M, CTSB, PON2, BIVM, CHD3, NFX1, DAZAP2, SESN2, RUFY3, TIMP2, SEMA5A, ITGB1BP1, REEP1, SPAG16, ATOSA, ELAVL3, PXDC1, RO60, CCDC184, NRBP2, PTPRN2, RGCC, MYO9B, RFTN2, SH3RF3, APBB2, CRAT, KIF26B, MANEA, WIPF1, TXNDC17, SLC4A2, TAGLN3, LMO4, RAB14, NELFCD, LIPG, SCHIP1, DCAF10, RTL6, MOAP1, PRKACB, ETFRF1, PPP1R9B, SHC4, GNA11, ZNF302, IL6ST, MAML2, CSMD1, RGS12, CPNE2, CCDC80, DCHS1, TSHZ1, TMEM259, SLC35F1, GAP43, AK2, NAIP, ATAT1, GPD1L, IDS, KLHDC1, PAG1, GNG2, CES2, ZNF512B, MTSS1, FMN2, MARCKS, TUBA1A, CDKN1B, PCDHGC3, RHOJ, ZNF275, KLHDC8A, GLTP, SNAP25, AP2A2, PSMF1, TSPAN3, PPP1R14C, GSX2, ACYP2, CRB1, LEPROTL1, SOX6, RAB8B, RNF40, RAB5B, ZNF704, FAM13C, SCCPDH, DIP2C, ZNF436, IER5, LMF1, BMPR2, RTN1, SCARA3, WIPF2, DGKQ, NRP1, JAM3, TANC2, FITM2, DUSP3, VEZF1, LRP10, PPP1R3E, LAMTOR3, APBA2, ASB1, FAM171B, RHOBTB2, NPDC1, ZNF44, GPR155, LRRC20, ATXN1, RTL8C, APPBP2, MLLT6, CUEDC1, LAMP2, ANKS1B, GNL1, MAGED1, RORB, ST6GALNAC5, ARB2A, APC2, KLHL9, SLC35D1, SFXN3, NES, GRIA3, KCTD20, TRAK1, NLGN3, RNF103, HP1BP3, TRIO, ADGRB2, SORCS2, RGS20, BACE1, AMER2, NEXMIF, KDM6B, ZKSCAN1, ELN, MAPKBP1, DLX1, COMMD3, DCLK2, EFNB2, WDR47, ELOVL2, CORO2B, FAM107A, TNFAIP1, GPSM1, ILDR2, GOLM2, NEDD4L, PLEC, RTL5, ATPAF2, BOC, BTG2, CCND2, VCAM1, MXI1, ICA1L, IFIT5, COLGALT2, ARNT2, ERCC1, CDK5R1, SCD5, POU3F2, GARNL3, CYP4V2, LRRC27, ABAT, EGFR, PRKCE, MTHFR, FYN, LSAMP, CERS6, SLC1A3, ABCA3, DIP2B, HTRA1, LGALS8, ASAH1, NEK6, ITPKB, S1PR1, ENOX1, EPM2AIP1, MTURN, MAP2, CLCC1, STX7, SDK1, CFL2, GNS, ID4, WDR13, NIPA1, ROBO3, CBX6, PHF20L1, SPIRE1, MEGF9, PDGFC, ST3GAL5, RIOK3, SBF1, MBOAT2, ABI2, CALCOCO1, IDI1, C5orf24, LNPK, CROT, DENND5B, GRIA2, EHD1, AP3M1, TMTC2, RHOBTB3, AKAP11, NKIRAS2, GDI1, SOS2, ZIC1, SARM1, NAB2, SUN2, TP53INP1, SORCS1, TNRC18, CD82, PSD3, DCAF5, ITGB8, STMN4, LPIN2, EYA4, FRMD4A, NOTCH2, GPM6A, GPATCH11, SYBU, EDNRB, ACSL3, ARID5B, CNGA3, BMPR1B, ANKRD54, PCDHGA3, SERINC1, MRAS, SCARB2, LRRN3, VPS37B, ARL2BP, PRR14, CLCN3, RNF180, SSR1, FAM161B, EPS8, TTBK2, SGCB, DOP1B, ASB8, ETV5, UBASH3B, SRGAP3, SMARCD3, PNMA2, CDC50A, GRIA1, LHFPL6, SETBP1, ZMAT1, ACP2, TNC, KCTD16, WDR17, DKK3, STAM2, CHST3, PEG10, RB1, TMEM170B, KLC1, MAP1B, KLF12, CST3, ARX, ZMAT3, POU3F3, SIRT3, ITPRID2, TTYH1, TERF2IP, KCNQ2, TMEM198, HEY1, MIB2, LIX1L, FZD3, VAPA, CACNG4, TERF2, GABARAPL2, MAX, DELE1, PHYHIPL, CDH4, SLC66A2, UBE2G2, TRIM69, CDH2, NOVA1, FAABTP, ABHD2, SYNE1, PRDM2, KIF5B, HCFC2, PLCE1, PACS2, JOSD1, FZR1, LRRC10B, TMOD2, CHURC1, ZBTB47, MAPT, KBTBD6, KBTBD11, ZNF333, PTGR3, TMEM9B, PHF2, CRISPLD1, SCRG1, SCN3A, PEG3, PLXNB2, NOL7, LPL, TMEM263, KCTD12, TMEM50B, RUBCN, MBD2, NFIA, ITSN1, BMP7, FZD1, RAB22A, DPP7, AGPAT3, ASAP1, SAR1B, POMT2, DPYSL2, CDH10, SNCAIP, PJA2, SOX9, EGLN1, TTYH3, SYT11, CIRBP, PLXNA3, PTPRD, BTBD9, QKI

Column: 1471-2164-16-S2-S2-S4.xlsx-ESCN_MFSelector_Asc-Unnamed_8
Genes (174): SOBP, CCNE2, ZNF24, TMEM39A, ZSWIM8, LRRC4B, NXPH1, TCF12, MAP6, CHL1, SNAP29, SAMD4A, TBC1D12, KITLG, OLIG2, VGLL4, RBSN, MLC1, VPS53, TANC1, FAM120C, LRRC3B, ARHGAP21, SLITRK2, DCHS1, SLC1A2, TOLLIP, TMEM131, MAN2A2, TRAF6, DHX38, PPP1R12B, ULK3, CHMP4B, FGFRL1, SGSM2, SNN, RETREG2, MAPT, TMEM178B, MAP3K13, KMT5B, PPID, RHOJ, DNAJB2, GAREM2, PREX1, CDKN2C, PCDH10, SLC4A4, JUN, SPIRE1, ANKS1B, SLC60A1, NOL4, FOXO3, SPAG9, ITGA7, FAM219A, PTPRN2, STX12, TOM1L2, OLIG1, ZNF25, LTBP3, SLC25A25, PDZRN3, DLG2, SLC35D1, IGDCC4, ZNF229, NFIA, THEM6, MAN2B2, ZIC1, ABAT, BCHE, VIM, PIK3R1, FBXL3, HIPK2, PMM1, ZXDA, UBL3, PITPNA, LDLRAD3, PAG1, ZDHHC21, CNPPD1, ELAVL3, NKAIN3, SYT11, CADM2, NTRK2, ACER3, MEGF8, SHC3, PDZRN4, KCND3, NCAN, KIAA0513, LONRF2, MAPK8IP2, ZMAT3, MPC1, DOK6, PIP4K2B, NPAS3, BMERB1, LRRN3, KIF1B, NTN1, WDFY3, NELFCD, PDGFRA, LAMA4, NCAM2, PRR18, CES2, FXYD6, ANGPTL1, DYNC1I2, TPGS2, ADAM9, TK2, DTNA, RFX4, JAM2, NR3C1, MAN1B1, PXMP2, LDLRAD4, DAZAP2, MPPED2, NAB2, CMPK1, MTTP, RAB6B, FAM181A, SOX6, SLF2, KIAA1549L, ROBO2, WDR41, USP40, LMO4, FAM110B, ZNF785, CDKN1A, CA12, SEZ6L, FAM181B, TNC, SPON1, POLR3GL, ATP9A, AMER2, ITGB8, MARCKS, CD99L2, VGLL3, STXBP5L, TSPAN5, HOPX, DCX, DDAH1, FAM168A, APCDD1, ASAH1, MBNL1, FBRSL1, BHLHE40, GNG2, VCPIP1
